Paper: PMC12457963
Source: Rummagene, which extracts columns of genes from supplementary tables. Genes are given as human symbols even where the study used another organism, and not in the table's order.

Column: Table2.xlsx-Supplementary_Material_1_NRGs-gene
Genes (182): S1PR2, SRC, MTOR, ANXA1, PF4, SGK1, TNF, TKT, IL12A, PADI4, CFB, DEFA3, OPA1, CXCL1, PKM, TLR7, C3AR1, H3C14, SELP, CTSC, CXCL8, P2RX1, CFP, ACKR3, ATG7, LYZ, NOX4, MGAM, CTSG, IL17A, DYSF, ANXA2, KCNN3, AGER, LCP1, PPARGC1A, CAMP, HPSE, CEBPB, KRT10, KLF2, IL33R, ACTN1, CCL3, CLEC4E, F3, C3, PARVB, CXCR4, FPR2, CLEC6A, CSF3, ITGB2, PIK3CG, CD93, ORAI1, DECR1, GPBAR1, NLRP3, IRAK4, SIGLEC14, LILRB2, NFKB1, IL33, KDM6A, ARPIN, AKT2, ALPL, MCOLN3, ELANE, DNASE1, RIPK3, FPR1, NFE2L2, CXCR2, MYD88, FCGR2B, TLR4, IRF1, IL36RN, CLEC7A, MYH9, VIM, IL5, ZEB1, TLR2, PIK3CA, PTAFR, S100A9, CCL5, CEACAM3, CD177, CSF3R, MAPK14, PRTN3, EPCAM, SYK, AKT1, DNAJB1, TNFAIP3, CAT, CCDC25, CYBB, SELPLG, CRISPLD2, LPAR3, PDE4B, TICAM1, C1QA, BST1, NFKBIA, LAMP2, FCAR, SPP1, F2RL2, MNDA, FCGR3B, HIF1A, CDH1, CXCL2, ENO1, PROCR, C5AR1, MMP9, DDIT4, SUCNR1, FGL2, WASL, SIGLEC5, G0S2, HMGB1, IL6, CREB5, TLR9, AZU1, CXCR1, CCL2, CCL4, TIMP1, CPPED1, ITGB1, SOCS3, MAPK1, TLR8, CARD11, MAPK7, H2AX, CFTR, S100A8, HRG, CYP4F3, ACTG1, CD40LG, SLC25A37, ACTB, S100A12, HSPE1, CASP1, ILK, RIPK1, NFIL3, THBD, FN1, MME, CD44, ACTN4, ITGAM, ENTPD4, KCNJ15, TNFRSF10C, SLC22A4, TECPR2, PINK1, CD274, MAPK3, STAT3, LDLR, GSDMD, IL1B, PTGER2, MFN1, MPO

Column: Table2.xlsx-Supplementary_Material_1_NRGs-Ensembl
Genes (189): SELPLG, SRC, CAMP, TIMP1, CARD11, FCGR3B, PADI4, ITGB2, PTAFR, CCL3, IL6, MYD88, IL1B, DYSF, NFKB1, ACTG1, THBD, RIPK1, CD44, G0S2, IL5, CTSG, C3AR1, GPBAR1, CXCR2, MNDA, ACKR3, CD274, PPARGC1A, CCL2, CLEC4E, ROS1, MMP9, NFIL3, TLR7, CXCL1, CXCL2, FN1, NFE2L2, CTSC, CXCR4, LCP1, DDIT4, C5AR1, PINK1, ANXA2, CD40LG, MFN1, AKT1, CYP4F3, PROCR, IRAK4, ACTN4, IL12A, P2RX1, LILRB2, F2RL2, ARPIN, H2BC4, FCAR, CD177, KLF2, ENO1, LAMP2, PKM, SIGLEC14, TLR4, DEFA3, PRTN3, TECPR2, ITGB1, TKT, ANXA1, DNM1L, MAPK1, PIK3CG, CSF3R, S1PR2, SPP1, MAPK3, AGTR2, ACTN1, ACTB, CPPED1, OPA1, CDH1, TNFRSF10C, CD93, PARVB, RIPK3, IL36RN, FPR2, STAT3, FGL2, HPSE, SYK, IRF1, CLEC7A, KCNJ15, S100A12, MPO, S100A8, CCDC25, MFN2, C3, KRT10, CXCR1, IL33, MME, H3C14, HMGB1, DNAJB1, GSDMD, SLC25A37, HIF1A, CAT, LDLR, CEACAM3, CLEC6A, NLRP3, CFTR, FCGR2B, ATG7, NOX4, HRG, WASL, IL21, CREB5, MAPK7, LPAR3, SOCS3, H2AX, ORAI1, HSPE1, TLR2, TWNK, F3, TLR8, PDE4B, BST1, CEBPB, TICAM1, IL33R, SELP, ITGAM, CCL4, MCOLN3, ELANE, AGER, CCL5, CFP, SUCNR1, CXCL8, PIK3CA, DECR1, AZU1, C1QA, MGAM, VIM, CYBB, ALPL, PF4, NFKBIA, S100A9, MAPK14, SGK1, HSP90AA1, AKT2, MTOR, SLC22A4, ENTPD4, TNFAIP3, CASP1, CSF3, ZEB1, TLR9, ILK, TNF, LTF, PTGER2, KDM6A, IL17A, MYH9, CRISPLD2, EPCAM, FPR1, LYZ, KCNN3, CFB
